Source: Rummagene, which extracts columns of genes from supplementary tables. Genes are given as human symbols even where the study used another organism, and not in the table's order.

Genes (77): UBE2V1 SNX2 VPS29 TAF11 PTMA SUB1 DDOST SNRPD2 SKIC8 NONO FCF1 RIDA PSMA3 SSU72 POLG ETS1 SRSF9 PSMB1 H2AZ2 OBSCN ARF4 PARL SS18L2 CNIH4 RPF1 SF3B6 PIGK ERH TIMP3 PSMA7 PSMA2 EIF2S1 TMEM50A PDIA3 MGAT2 NF2 TMBIM4 PLEC DAD1 DRG1 COPB1 SEC22B NDUFA3 TAF9 PI4KA LAMC1 PSMA4 PSMB2 EIF4A3 PSMB3 MRPS22 MRPL20 STX8 RCHY1 BTF3L4 LLPH PTPN12 NMI ABI1 PSMD6 MRPS16 CDC37L1 PSMA1 RAP1B TMED10 CAPZA1 DNAJB9 ACTG1 ZBTB16 ACTR3 TRAM1 NOP16 SSR2 HDGFL3 CALR PSMA5 GMFB
Column: 1471-2164-12-607-S1.XLSX-WGCNA_modules-CYANWGCNA_1
Caption: = -0.52, 33 genes and Module LightgreenWGCNA (MC = -0.42, 42 genes). Additional File **1**  Additional file 1Genes in the identified WGCNA modules and the differential gene co-expression network modules. This file lists the genes present in the identified WGCNA modules and the differential gene co-expression network modules. Each module was identified by a colour name. The Affymetrix probe set, gene symbol and gene name are listed. Some probe sets could not be uniquely annotated  Click here for file

Genes (41): BUD31 RPS26 FAM162A RPLP2 ATP5ME RPL21 MYL6 RPL15 GTF2H5 BLOC1S1 SSBP1 RPL35 RPL24 RPS20 RPS19 MED21 UBL5 ATP5MF NDUFB1 RPL26L1 RPL14 RPL5 RPL10A EEF1B2 CNIH4 RPL36AL RPS4Y1 EIF1AX SEC61G UQCR11 RPL12 RPL26 RPS21 NDUFB11 RPL11 MRPL50 TMA7 RPS12 RPL34 RPL36 RPS27
Column: 1471-2164-12-607-S1.XLSX-WGCNA_modules-LIGHT_GREENWGCNA_1

Genes (28): FGL2 SNRPG TMSB4X SLC4A1AP LSM5 POLR2H LSM8 BRIX1 SRP14 SF3B5 OBSCN RPL27A LAMTOR5 UXT RPS28 RBM15 SRI ANXA1 GLRX2 RABAC1 PSMB11 TMSB10 UFC1 TXNDC17 POLR2J SPTLC1 ITM2B PPIB
Column: 1471-2164-12-607-S1.XLSX-WGCNA_modules-TANWGCNA

Genes (36): ZBTB20 CERS2 OXSR1 USP34 FEM1A AGO1 KPNA6 CCDC88C SOX6 NPC2 HERC1 MSI2 ATP2A1 DST SRL DICER1 LARP1 SH3BGRL3 RAB34 KDM2A LRRFIP2 PDE4DIP CTSK TIMP1 TGFBI CAP1 ZNF106 NEB CDK4 TTN RYR1 AIF1 ASH1L IRS1 ZFP91 PPP3CA
Column: 1471-2164-12-607-S1.XLSX-WGCNA_modules-VIOLETWGCNA_1

Genes (98): RPL14 RPS9 PHPT1 ANAPC16 RPS13 DNAJC19 RPL10A MED21 RPS23 BTF3 RPL27 EMC4 RPS15A RPS10 NDUFB1 RPS18 BNIP3L RPS21 CHIC2 RPL24 RPL10 MYL6 ATP5MF CNIH4 RPL36AL ELOC RPS12 RNASE4 GTF2H5 RPS7 ATP5F1E COX6C RPS27A SERF2 BUD31 RPS16 ATP5MJ RPL15 UQCR11 RPS8 RPL34 RPLP1 RPL36 RPL18 ZC3H10 RPLP0 RPL28 RPS24 UBL5 RPL30 NDUFB11 RPL17 RPL37A RPS27 EEF1B2 RPS20 RPS25 RPL26L1 RPL5 RWDD1 RPL23A PFDN5 RPL9 RPL6 RPL21 ATP5ME RPL31 SEC61G BLOC1S1 RPS4Y1 SSR3 RPL22 COXFA4 PSMB6 MRPL50 RPS14 FAM162A RPL26 POPDC2 UQCR10 RPL12 RPL18A RPS11 RPL29 HINT1 RPL7 RPL35 TMA7 RPL11 RPA3 SSBP1 CLTA EIF1AX FAU RPS26 RPS17 RPS19 RPLP2
Column: 1471-2164-12-607-S1.XLSX-Differential_network_modules-LightgreenDiff_1

Genes (102): DPAGT1 GPATCH3 ACOX1 ESR1 DYDC2 NUDT22 PUS7 RMND5B IKZF4 ANKMY1 ARHGEF1 VMA12 RELL1 CSTF2T KNOP1 GHR KIF2A EMX2 THAP3 DHRS9 LCOR NKG7 RSPH9 KLHL41 PLPP6 RNF216 ZBTB21 GCK CEP78 HAUS2 DENND1C PRPF18 CRYGB NUP43 NECTIN2 ALG1 TFIP11 GATAD1 KIF9 BEX2 CRACR2B PDE6G MPHOSPH6 MEF2C TNPO1 PIK3R6 GLOD4 GALE PIGB RSPO1 STMN3 SALL2 NME6 ELOVL6 GPBAR1 ZSCAN21 RBMS2 NR5A2 SMG6 NTRK3 SERPINI1 PRKAB1 THG1L DOC2A SDR39U1 MDH2 SLC16A13 IFNAR2 OPN1LW SLC25A26 TMED6 LPAR1 OSBPL7 IDUA SPHK2 KIF21A BCCIP URGCP OSBPL6 CWF19L1 MGAT5B SEMA3B RRP7A MUC15 TMEM161B EIF3J NELL2 GSTZ1 CDC23 CD6 HOXB2 TMT1B CDK11B POLL CEP70 PLEKHB1 DDX59 UBOX5 MTFR1 GNA11 BAMBI CACNB2
Column: 1471-2164-12-607-S1.XLSX-Differential_network_modules-SalmonDiff_1

Genes (125): SAMD1 CUTC RNF123 YIPF4 OBSL1 APBB2 VPS51 PA2G4 PDK4 ABCD1 CRYBB2 PABPC1 CDK17 SCHIP1 UBA2 KDM4B KLF6 TOP1 BACH1 NAA50 FNDC3B MIX23 TOPORS ETS1 LPIN1 CCDC92 RBPJ LAMC1 PRKACA EIF6 SAR1B AK1 APEX1 RPA2 DMPK MED4 CCT2 GABARAPL1 SRP72 BABAM2 HNRNPR UTP14A DDRGK1 RAB3GAP1 RAB11A HNRNPAB PDCD1 RRAS2 UBE2B SERINC2 ZNF622 CPSF3 SDAD1 NME7 CAND1 SMARCE1 EGLN2 U2AF1 RNPEPL1 DDX27 HDGFL3 SOCS7 ZBTB33 CHMP4B MINK1 STT3A ANP32A SPTAN1 ERGIC1 CYBB MYF6 POLR2B CCDC69 PELO PPP2CA CTDNEP1 CDC37L1 UGP2 ARL8B AKIRIN1 CPT1A FBXL5 ADAM10 CAST CD63 RBM8A PSMG1 ZNF326 NFYB GRIP2 CCND2 ATP6V1A DAZAP2 RBM17 SRP19 USP16 ZBTB20 HNRNPA1 UBC AGTPBP1 PCNP CAMK1D ADRB2 FRMD3 CLIC4 SARNP TFB2M SRRM2 EXOSC3 ASB5 MBD6 VBP1 POLE3 USP8 SLC25A20 JPH2 ITGA7 CRK ZNF692 KMT5A TSPYL1 C1orf52 RBMS2 EPN2 HGSNAT
Column: 1471-2164-12-607-S1.XLSX-Differential_network_modules-GreenyellowDiff_1

Genes (57): BLOC1S6 USP34 UBR3 TTC3 ELK4 QKI TBL1XR1 NCOR1 CUX1 NFIA DESI2 USP7 NUCKS1 RNF150 CNOT6 MYH1 VPS13D MARCHF6 USP38 PPP2R5E TAF3 ZFP91 BPTF TNS1 VCPIP1 MTDH CSDE1 MED1 PTPN11 PDZD8 SYNCRIP GNAQ NFAT5 GNA11 GATAD2B CUL3 SRRM2 CPSF6 MED13 KPNA3 PUM2 KIF5B GOPC TENT4B RANBP2 NCOA1 IRF2BP2 YY1 MED13L PPIG ATP2B1 TNRC6A TAOK1 KMT2C SBNO1 MINDY2 MITF
Column: 1471-2164-12-607-S1.XLSX-Differential_network_modules-OrangeDiff_1

Genes (44): PDE4DIP AGO1 USP34 DST SRL ZFP91 RYR1 ASH1L PPP3CA TTN RAB34 FCER1G UBE2I ATP2A1 OXSR1 LRRFIP2 ALS2 CCDC88C ZBTB20 DNASE2 CDK4 HERC1 TNFRSF1A LARP1 FEM1A ZNF106 VAT1 P2RY1 KDM2A CERS2 TIMP1 IRS1 AIF1 NEB SH3BGRL3 LRRC36 NPC2 DICER1 SOX6 KAT6B KPNA6 CDKN1C CAP1 MSI2
Column: 1471-2164-12-607-S1.XLSX-Differential_network_modules-VioletDiff_1

Paper: PMC3265547
